Gene lists read by software from the paper's tables and supplementary files (Rummagene). Names were converted to human gene symbols, whatever the organism studied; row order is not kept.

Genes (10): ARHGAP30 SELL SYK EVI2B CASP1 SELPLG IRF8 NCF4 SASH3 NCF1
Column: jir-18-8173.nxml-Table_2-Gene

Genes (6): ARHGAP30 SELPLG NCF4 SYK SASH3 NCF1
Column: jir-18-8173.nxml-Table_3-Protein

Paper: PMC12191201
